Paper: PMC9080315
Source: Rummagene, which extracts columns of genes from supplementary tables. Genes are given as human symbols even where the study used another organism, and not in the table's order.

Column: RA-008-C8RA01565A.nxml--Sample
Caption: vacuum oven at 30 °C for 12 h for the removal of residual solvent. **Table 1**  The experimental parameters used for the electrospinning preparation of various nanofiber membranesaPS15C5C15C25
Genes (5): C5, RPS15, OCA2, PLAC8, POLR3H
